Paper: PMC11139679
Source: Rummagene, which extracts columns of genes from supplementary tables. Genes are given as human symbols even where the study used another organism, and not in the table's order.

Column: bmb-57-5-250-supple.pdf-1-Unnamed_1
Genes (7): COPS5, BAP1, USP17L2, FBXO8, CYLD, JOSD1, FBXO7

Column: bmb-57-5-250-supple.pdf-1-Unnamed_3
Genes (10): OTUD1, OTUD7A, OTUD5, OTUD7B, ATXN3, OTUD4, MYSM1, OTUD6B, OTUB1, OTUB2

Column: bmb-57-5-250-supple.pdf-1-Unnamed_5
Genes (10): UBL4A, JOSD2, STAMBP, PRPF8, PSMD14, STAMBPL1, TNFAIP3, SENP2, UBL3, PARP11

Column: bmb-57-5-250-supple.pdf-1-Unnamed_7
Genes (8): UCHL3, UEVLD, UFD1, UCHL5, UBL5, UBTD1, UCHL1, UBR1

Column: bmb-57-5-250-supple.pdf-1-Unnamed_9
Genes (10): USP1, USP11, USP14, USP15, USP13, USP17L2, USP12, USP18, USP16, USP10

Column: bmb-57-5-250-supple.pdf-1-Unnamed_11
Genes (10): USP24, USP20, USP27X, USP28, USP21, USP2, USP22, USP19, USP26, USP25

Column: bmb-57-5-250-supple.pdf-1-Unnamed_13
Genes (10): USP29, USP31, USP3, USP35, USP36, USP34, USP32, USP30, USP37, USP33

Column: bmb-57-5-250-supple.pdf-1-Unnamed_15
Genes (9): USP40, USP46, USP44, USP39, USP42, USP4, USP45, USP38, USP43

Column: bmb-57-5-250-supple.pdf-1-Unnamed_17
Genes (10): USP53, PAN2, USP51, USP50, USP48, USP47, USP6, USP49, USP54, USP5

Column: bmb-57-5-250-supple.pdf-1-Unnamed_19
Genes (8): ZRANB1, VCPIP1, OTUD7B, YOD1, USP8, USP9X, USP7, USP9Y
